Paper: PMC10937050
Gene lists read by software from the paper's tables and supplementary files (Rummagene). Names were converted to human gene symbols, whatever the organism studied; row order is not kept.

Column: v1.xml-Extended_Data_Table_1--Unnamed_0
Genes (68): ERCC1, RFC3, RPA1, TOPBP1, MSH6, GINS3, SHPRH, TERF1, LIG1, MCM6, PCNA, XRCC4, POLA2, POLA1, GINS1, RFC5, POLE3, XRCC5, BARD1, XRCC1, NBN, TONSL, MCM5, TPP1, RPA3, ZRANB3, FEN1, MCM2, TERF2IP, RAD1, ATRIP, POLE, NONO, MCM7, RBBP8, POLD2, POLE4, ERCC4, DCLRE1A, XRCC6, SFPQ, DCLRE1B, RAD50, RFC2, FANCI, RFC4, MSH3, PARP2, SMCHD1, HUS1, LIG3, MCM4, DCLRE1C, RAD9A, RIF1, RAD51, MMS22L, POLD1, TP53BP1, MLH1, HLTF, POLD3, RPA2, TINF2, GINS2, POT1, GINS4, MCM3
